Paper: PMC1959522
Source: Rummagene, which extracts columns of genes from supplementary tables. Genes are given as human symbols even where the study used another organism, and not in the table's order.

Column: 1471-2164-8-230-S4.doc-0-Symbol
Caption: the NK cell signatures from the two platforms resulted in a common set of 16**4**  Additional file 4Common genes in resting NK signature from signature database [17] and our Affymetrix data. NK signature common to our data set and curated signature from the signature database (Shaffer, A.L., et al. Immunol Rev, 210, 67–85, 2006)  Click here for file
Genes (31): ADGRG1 CCL4 CD160 CST7 FEZ1 GNLY GZMH IL18RAP IL2RB KIR3DL1 KLRD1 KLRF1 LAIR2 MAFF MYOM2 NKG7 PDGFD PLEKHG3 PRF1 PRSS23 PTGDR PTGER4 PTPN12 RGS3 RUNX3 SMAD7 SPON2 SYNE1 TBX21 TKTL1 YPEL1

Column: 1471-2164-8-230-S3.xls-Sheet2-Symbol
Caption: the spotted array platform (additional file 2). The NK cell signature derived from the GeneChipU1**3**  Additional file 3NK signature dervived from affymetrix chip platform. The NK cell signature derived from the GeneChipU133plus 2® was based on similar comparisons as performed in spotted microarray, with the modification that, tonsil profile was replaced with a universal RNA standard (Stratagene Inc, CA)  Click here for file
Genes (642): ABCB1 ABHD13 ABHD17A ABHD2 ABI1 ABI3 ADAM8 ADCY7 ADGRG1 ADRB2 AGPAT4 AGTPBP1 AHI1 AKAP13 AKNA AKR1C3 ALOX5AP ANKH ANKRD12 ANKRD13D ANKRD17 ANKRD44 AOAH APMAP APOBEC3G APOL6 ARAF ARAP2 ARHGAP26 ARHGAP9 ARHGEF3 ARIH1 ARIH2 ARK2C ARL4C ARL5B ARMC8 ARPC1A ASAP1 ASCL2 ATP11B ATP2B1 ATP8A1 ATRX ATXN1 ATXN7 AUTS2 B2M B3GNT7 B4GALT1 BACH2 BCL10 BCL3 BCL6 BCR BHLHE40 BIRC3 BMAL1 BNC2 BOD1L1 BRD1 BTBD7 BTG1 BTG2 BTN3A1 C16orf54 C1orf21 C3AR1 C5orf15 C9orf72 CALM1 CASP8 CBLB CCDC186 CCL4 CCND2 CCNH CCNL1 CCNT1 CCSER2 CD160 CD226 CD244 CD247 CD300A CD38 CD53 CD58 CD69 CD83 CD96 CDC42SE2 CDK13 CDK17 CEMIP2 CENPC CEP78 CERT1 CFLAR CHD1 CHD2 CHD9 CHIC2 CHST11 CHST12 CHST2 CLASP1 CLEC2B CLIC3 CLIP1 CLIP4 CLK1 CLK4 CNOT2 CNOT4 CNOT6L COL13A1 COLGALT2 COPA CPEB4 CPSF6 CREM CSRNP1 CST7 CTBP2 CTDP1 CTNNB1 CTSO CTSW CUL4A CX3CR1 CXCR2 CXCR3 CXCR4 CYLD CYTIP DDHD1 DDX17 DDX3Y DENND4C DHRS1 DIP2A DLG5 DNAJB14 DNAJB6 DNAJC3 DOCK5 DUSP10 DUSP2 DUSP4 ECPAS EFHC2 EFHD2 EGR2 EIF4G3 EIF5A2 ELF1 ELL2 EML4 ENC1 ENPP4 EOMES EPC1 EPG5 EPHA4 ESCO1 ESYT2 EVL EXOSC1 F13A1 FAM177A1 FAM53B FAM76B FASLG FBXL3 FBXO34 FBXW7 FCER1A FCER1G FCGR3B FEZ1 FMNL1 FNBP1 FOSL2 FURIN FXYD5 FYN FYRD1 G2E3 GABARAPL1 GADD45B GALC GALNT10 GALNT11 GALNT3 GAS7 GBP2 GBP4 GDAP2 GFOD1 GLIPR1 GLIPR2 GLMN GLS GNAI3 GNAS GNG2 GNLY GNPTAB GNRH1 GPATCH2L GPR18 GPR183 GPR65 GRIPAP1 GTF3C1 GZF1 GZMB GZMH HAPSTR1 HAVCR2 HCST HECTD1 HELB HIPK1 HIPK2 HLA-E HLA-G HNRNPD HSH2D IDS IER2 IER5 IFIH1 IFIT2 IFIT3 IFNGR1 IFRD1 IGF2R IKZF1 IL10RA IL12RB2 IL18R1 IL18RAP IL2RB ILKAP ING3 IRF1 IRF8 ITCH ITGAL ITGAM ITGB2 ITPRIP IVNS1ABP JAK1 JAZF1 JMJD6 JMY KAT6A KAT6B KBTBD2 KCTD10 KDM6B KIR2DL4 KIR2DS1 KIR3DL1 KIR3DL2 KLF11 KLF12 KLHL24 KLRB1 KLRC3 KLRC4 KLRD1 KLRF1 KLRK1 KMT2A KMT2C KMT2E KRT86 KYAT3 LAIR2 LAT2 LATS2 LAX1 LFNG LGR6 LITAF LLGL2 LNPEP LPGAT1 LRRC70 LSM14A LTN1 LUZP1 LY75 LYN LYST MACF1 MADD MAF MAFF MAN1A1 MAP3K2 MAP3K8 MAPK1 MAPRE2 MARCHF3 MATK MBP MCL1 MCTP2 MED13 MED14 MED6 METRNL MGAT4A MLC1 MPHOSPH8 MPPE1 MRPS22 MXD1 MXD4 MYBL1 MYOM2 N4BP1 N4BP2L2 NBR1 NCALD NCAM1 NCOA1 NCOA7 NCR3 NFAT5 NFATC2 NFE2L2 NFKB1 NFKB2 NFKBIA NFKBIZ NKG7 NKTR NOCT NOL4L NOTCH2 NR1D2 NR3C1 NR4A1 NR4A2 NR4A3 NUP98 OASL OGT OPA1 OSBPL5 OSTF1 P2RX7 P2RY8 PAFAH2 PAN3 PARP15 PARP8 PAXBP1 PCBP2 PDCD4 PDE4A PDE4B PDE4D PDE7A PDGFD PDZD8 PEX2 PEX3 PF4 PHACTR2 PHC3 PHF20L1 PHLDB2 PICALM PIK3AP1 PIK3C2A PIK3CG PIK3R1 PIP4K2A PITPNB PLAAT4 PLAC8 PLCG2 PLCL2 PLCXD2 PLEK PLEKHA1 PLEKHA2 PLEKHG3 PLXNA4 PMAIP1 PMEPA1 PNISR PNRC1 POLB POLR2B PPBP PPM1A PPP1R12A PPP1R16B PPP2R2B PPP2R3C PPP3CA PPP3CC PPP4R3B PPTC7 PRDM1 PREX1 PRF1 PRKACB PRKAR1A PRKCH PRKCQ PRKD3 PRKX PRRC2C PSME4 PTBP2 PTGDR PTGER4 PTPN12 PTPN2 PTPN22 PTPN4 PTPRC PTPRE PWWP2B PYHIN1 QKI RAB11FIP1 RAB18 RAB29 RAB37 RAB8B RABGAP1L RALGAPA1 RAMP1 RANBP9 RAP1GAP2 RAP2C RASA1 RASA2 RASA3 RASGEF1B RASGRP1 RASSF4 RASSF5 RBM25 RBM38 RBM39 RBM5 RBMS1 RBPJ RC3H1 REL RGCC RGS1 RGS18 RGS2 RGS3 RHOF RHOQ RICTOR RIN3 RIOK3 RIT1 RNF125 RNF149 RNF166 RNF19A RNF213 RNMT RORA RUNX3 RYBP S1PR5 SAMD3 SAMSN1 SBK1 SEC14L1 SELPLG SENP5 SEPTIN7 SFT2D1 SH2B3 SH2D1B SH2D2A SIGLEC7 SIRT2 SKI SKIL SLA SLA2 SLAMF7 SLC14A1 SLC15A4 SLC18A2 SLC30A7 SLC35D1 SLC38A1 SLC4A4 SLCO4C1 SMAD7 SMARCA2 SMCHD1 SMG1 SMU1 SNRK SNX20 SORL1 SOS2 SPAG1 SPATA13 SPOCK2 SPON2 SQSTM1 SRP54 SRSF11 SRSF7 SSH1 SSX2IP STAM STAT4 STK17A STK17B STK38 STK4 STRN STXBP3 SUN2 SUSD6 SYNE2 SYTL2 SYTL3 TACC1 TAF15 TAGAP TAX1BP1 TBK1 TBX21 TCERG1 TENT2 TENT4B TENT5A TENT5C TES TGFB1 TGFBR3 THEMIS2 TIPARP TKTL1 TLE1 TLR1 TLR3 TM6SF1 TMCC3 TMEM181 TMF1 TNF TNFAIP3 TNFRSF18 TNFRSF1B TNFSF11 TNFSF14 TNIK TNKS TOX4 TPST2 TRA2A TRAPPC10 TRIM22 TSC22D2 TSC22D3 TSEN54 TSHZ1 TSPAN2 TSPOAP1 TTC39B TUBB1 TUT7 TXK TXNL1 TYROBP U2AF1 UBE2F UBE2H UHMK1 UQCRC2 UTRN VASH1 VAV3 VIRMA VPS13C VPS37B VRK2 WARS2 WDFY1 WDR33 WDR47 WDR48 WIPF1 XCL2 YAF2 YES1 YPEL1 YPEL5 YTHDC1 ZBP1 ZBTB1 ZBTB10 ZBTB11 ZBTB16 ZBTB43 ZBTB44 ZC3H12A ZC3HAV1 ZCCHC2 ZEB2 ZFP36 ZFY ZFYVE16 ZFYVE28 ZHX2 ZMYM2 ZMYND11 ZNF184 ZNF230 ZNF331 ZNF383 ZNF394 ZNF506 ZNF571 ZNF600 ZNF615 ZNF83 ZRANB2

Column: 1471-2164-8-230-S2.xls-Sheet1-Symbol
Caption: signature from the spotted microarray was defined as differentially expressed genes, that had ≥ **2**  Additional file 2NK signature dervived from oligonucleotide microarray platform. Differentially expressed genes with ≥ 2 fold higher expressions in resting NK cells compared to the lymphoid RNA standard and also ≥ 2 fold higher expression than tonsillar cells and resting CD8+ T cells  Click here for file
Genes (791): ABCA8 ABCB7 ABCC5 ABHD2 ABTB2 ACAP1 ACIN1 ACOT2 ACSL4 ACTG2 ADAM8 ADAMTS20 ADARB1 ADCY1 ADCY2 ADCY7 ADD3 ADGRL4 ADRA1B ADRM1 AGER AGO2 AGO4 AGRP AGT AGTRAP AK1 AKR1C1 ALG13 ALOX12B ALOX5 ALPK1 AMH ANKRA2 ANO3 ANXA7 AOAH AP2B1 APMAP APOC3 ARAP2 ARF6 ARHGAP1 ARHGAP28 ARHGAP6 ARHGDIB ARHGEF12 ARHGEF9 ARID3A ARL4C ARR3 ARSD ASB13 ATG101 ATP4A ATP6AP2 ATP6V1C1 ATP7B ATP8A2 ATXN2 ATXN3 AZI2 BCAP29 BCO1 BEND3 BEST1 BHLHE40 BIN1 BLK BPGM BPNT2 BPY2 BRS3 BTBD3 BTBD9 BTG1 BTRC C10orf95 C17orf75 C3AR1 C9orf78 CA3 CACNB2 CALHM2 CALU CAMK1D CAPN11 CAPN2 CAPN3 CARF CASKIN1 CASP1 CASP10 CASZ1 CBR1 CCDC24 CCDC57 CCDC59 CCDC69 CCDC85B CCKAR CCL1 CCL5 CCNC CCND2 CCP110 CD101 CD14 CD247 CD300A CD70 CD96 CDIP1 CDK17 CEND1 CENPI CEP290 CFAP263 CGRRF1 CHAF1B CHRNA5 CHRNA7 CHST12 CIDEA CLDN5 CLEC2B CLIC3 CLIC5 CNOT10 CNOT9 CNPPD1 COL10A1 COL19A1 COLQ COMMD10 COMMD9 COPB2 COPS4 COQ8A COXFA4 CP CPAP CPSF2 CRH CRTAM CRYBB1 CRYGC CRYGD CSAD CSPP1 CST4 CST6 CTSC CTSG CTSW CTTNBP2 CUL7 CX3CR1 CXCL3 CXCL6 CYFIP1 DDOST DDT DDX4 DENND2D DFFB DHRS7 DHX35 DIO2 DIRAS2 DIXDC1 DLG2 DLGAP2 DMPK DNAAF1 DNAJB14 DNAJC12 DNMT3B DOCK1 DOCK5 DOCK8 DOK1 DOK2 DOK5 DPP8 DPY19L4 DSCAM DUSP1 DZIP3 EAPP EDC3 EDIL3 EDN3 EDRF1 EFEMP1 EFHD1 EIF1AY ELK1 EML2 EMP2 ENAH ENG ENPP4 EOMES EPHB1 EPM2AIP1 EPO EPOR ERMAP ESRRB ESYT1 EVC EXOC3L4 EXOSC5 F2RL1 FAM20C FAN1 FASLG FBN1 FBXO38 FCER1G FERMT1 FGF11 FGFR1 FGR FHIP2B FIG4 FKRP FLI1 FLT3 FMNL2 FNBP1 FOCAD FOXN2 FPGT FSHR FZD10 GAB1 GAB2 GABRA3 GAD2 GAL3ST2 GALNT10 GALNT11 GALNT4 GALNT7 GALT GASK1B GCM2 GDF15 GFI1 GFOD1 GFRA2 GIMAP4 GIMAP6 GJA8 GJB5 GJC2 GLE1 GLRB GNG10 GNG4 GNLY GNPTAB GOPC GPC1 GPR107 GPR173 GPR37 GPR50 GPR84 GPR88 GRAMD1B GRAMD2A GRHL2 GRK3 GRM8 GSKIP GTF2F2 GUCY1A1 GZMA GZMH H1-1 H1-6 H2AP H2BC12 H3-3B H3C11 H4C6 H4C9 HACD3 HBA1 HBG1 HCFC2 HCST HDDC2 HEPH HERC5 HEXIM1 HEY2 HEYL HOMER3 HPS6 HSP90AA1 HSPB2 HSPB3 HTR7 HYAL3 ID2 IDO1 IFFO1 IFI35 IFNA14 IFNA2 IFNA8 IFT38 IGF1 IGF2 IGFBP1 IKBKG IL13RA1 IL18R1 IL18RAP IL21R IL22RA1 IL37 IL5RA IL9R INTS13 IRAK4 ITFG2 ITGAM ITGB1BP1 ITGB2 ITPR2 ITSN1 JAG1 KBTBD2 KCMF1 KCNE5 KCNJ16 KCNJ6 KCNMB4 KERA KHDC4 KIAA0825 KIF13A KITLG KLF2 KLHDC8A KLHL21 KLHL26 KLHL36 KLRD1 KLRK1 KRT18 KRT35 KSR1 LAIR2 LAT LCMT2 LCORL LDB2 LEPR LGALSL LGR4 LHX4 LITAF LMAN2 LMBRD1 LOC389831 LPAR2 LPCAT3 LPIN2 LRP6 LRRC36 LRRC61 LURAP1L LY75 LYRM4 LZTR1 MACF1 MAF MAGEB1 MAGED2 MAP3K12 MAP9 MAPK1 MAPK9 MAST3 MAT2A MAT2B MATK MBTD1 MCF2L2 MCHR1 MCTP1 MCU MEGF10 MEOX1 MESD METAP1 MFAP2 MICAL3 MIDEAS MIER2 MINK1 MINPP1 MIOX MMADHC MMP11 MMP17 MMP23B MNMIP1 MOB3A MOGS MORC1 MORC2 MOXD1 MRAS MRPL9 MRPS24 MTHFD2L MTMR7 MUC16 MYL7 MYO1E MYOC MYOM2 NAALADL2 NALF2 NCAM2 NCOA5 NCR2 NECTIN2 NEK1 NEK9 NES NEURL3 NF1 NFAT5 NFIL3 NHLH2 NIPAL3 NKD1 NKX2-1 NMB NME6 NMRK2 NNT NOL10 NOS1AP NOSIP NOTCH3 NPAP1 NPHP1 NPPB NPR3 NR2C2 NREP NSG1 NTNG1 NTS OLA1 OR51E1 ORM1 OSBPL7 OSGIN1 P2RX2 P2RY14 P2RY4 PAK6 PAQR3 PARP8 PCDH17 PCNX2 PCSK6 PDCD1LG2 PDCD2 PDE10A PDE6A PDE7A PDE7B PDZD8 PDZRN4 PEX26 PGAP3 PGBD5 PGM1 PHF10 PHLDA1 PHLDB2 PHOX2A PHTF1 PIP4P1 PIP5K1B PITX2 PIWIL1 PIWIL2 PJA1 PLA2G4B PLA2G4C PLAAT3 PLAC8 PLAUR PLCL2 PLEK PLEKHG4 PLPP3 PLXNA4 PLXNB1 PMEPA1 POLE4 POLR2F POPDC2 POU2F1 PPBP PPM1D PPP2R2B PPP2R5A PPP2R5B PRELID3A PREX1 PRF1 PRL PRND PRNP PROK2 PRRG2 PRSS1 PRSS23 PSG7 PSMB10 PSMB9 PSMD6 PSPN PSTPIP1 PTCH2 PTK7 PTPN4 PTPRA PTPRJ PTPRM PTPRS PTTG1IP PVALB PXMP2 PYCR1 RAB27A RAB27B RAB28 RAB29 RAMP1 RASGRP1 RBMS3 RBPJL RECK REG1A REG3A RFNG RGMA RGS18 RGS3 RGS5 RGS7 RHBDD3 RIC1 RIMS2 RIN3 RMC1 RMDN3 RNASE7 RNF125 RNF139 RNF186 RNF31 RNPEPL1 ROBO3 RORA RPL27A RPP25 RPS6KC1 RRM1 RS1 RSRP1 RTP4 RUNX2 S100B SAMD14 SBF2 SBK1 SC5D SCAND1 SCD SCGB1A1 SCN2B SCTR SDC3 SEC22C SEC24C SEC61G SELENOW SEMA5A SENP3 SETD6 SFXN1 SGPP1 SH3PXD2A SHC2 SHH SHOX2 SIGLEC8 SIM2 SIRPB1 SKAP1 SKIC3 SLA2 SLAMF8 SLC29A3 SLC2A5 SLC30A4 SLC35E1 SLC38A1 SLC41A3 SLC5A12 SLC6A2 SLC6A8 SLC8A2 SLF2 SLIT3 SMAD5 SMAD9 SMARCC1 SMARCD1 SMC5 SNRPN SNX12 SP2 SPAG11B SPAG17 SPAG9 SPEF1 SPN SPO11 SPP2 SPRED2 SPRR2D SRD5A2 SSTR3 SSTR4 ST3GAL3 ST6GALNAC5 STAMBP STAMBPL1 STAT2 STAT5A STK17B STK35 SUN1 SUPT3H SURF2 SUZ12 SVIL SWT1 SYNGR2 SYNJ1 TAF1 TAF11 TAFA5 TASOR2 TBC1D19 TBCC TBP TCF15 TCTN3 TENM1 TENM2 TES TESK1 TESK2 TFF1 TFF3 TGFA TGFBR2 TGFBR3 THADA THEMIS2 THRAP3 THSD1 THSD4 TIAM1 TIMP2 TINF2 TKFC TKTL1 TM2D3 TMEM187 TMEM37 TMEM67 TMOD1 TMTC3 TNFRSF19 TNFRSF1B TNFRSF4 TNFSF13 TNFSF14 TOE1 TP53I3 TPST2 TRAPPC2 TRERF1 TRH TRIM10 TRIM15 TRIM16 TRIM39 TRPC5 TRPV1 TRPV2 TSFM TSPAN31 TSPYL1 TSPYL5 TTC17 TTI2 TXK TYK2 UBE3B UIMC1 ULK2 ULK4 UNC5B UNC79 UPF2 URI1 USH2A USP25 USP6NL UTP6 VAMP1 VAMP4 VASH1 VAV3 VCF2 VLDLR VPS13A VRTN VWF WAC WDFY1 WDR37 WNK3 WNT10A WNT3 WNT8B WWOX XAB2 XCL1 XYLT1 YBX2 YIF1A YPEL1 YTHDC2 YWHAZ ZBTB11 ZBTB16 ZBTB25 ZC3H7A ZCCHC14 ZCCHC3 ZFP41 ZMYM6 ZNF12 ZNF197 ZNF215 ZNF221 ZNF250 ZNF267 ZNF300 ZNF337 ZNF394 ZNF397 ZNF407 ZNF408 ZNF410 ZNF449 ZNF45 ZNF614 ZNF660 ZP2 ZSWIM6
